Source: Rummagene, which extracts columns of genes from supplementary tables. Genes are given as human symbols even where the study used another organism, and not in the table's order.

Genes (35): ANKIB1 ATP6V0D1 BOP1 CAPNS2 CCN4 CCNE2 CDKL2 CNOT1 CTRL CXCL3 CYP11B1 CYP51A1 DNM1L EIF3E EIF3H ENY2 ERBB2 GPT GRB7 HNF4G HSF1 MAF1 MED30 MT1B MT1M POLR2C PUF60 RAD21 RPL30 RPL8 ST3GAL1 TAF2 TSNARE1 VPS28 ZNF707
Column: oncotarget-07-36138.nxml--Gene_symbol
Caption: significantly reduced the number of candidate oncogenes in each of the cell lines (Table **5**)  Functional oncogene signaturesMTCP1RAD21GPTCYP51A1ST3GAL1CYP11B1CDKL2HSF1DNM1LGRB7ANKIB1HNF4GTAF2PIK3CA

Genes (16): CD79B CDK6 CPSF4 DDX5 GNAS KAT6A NDUFB7 NELFCD NTSR1 PTPN1 PTPRH RPS3 STAR TBK1 TFR2 TLK2
Column: oncotarget-07-36138.nxml--Unnamed_0

Genes (9): ANKRD17 BCL2L1 CDKN2A COX4I2 CTBP1 FGFR2 ID1 ISYNA1 POFUT1
Column: oncotarget-07-36138.nxml--SUM-52

Genes (14): ANKIB1 CDKL2 CYP11B1 CYP51A1 DNM1L GPT GRB7 HNF4G HSF1 MTCP1 PIK3CA RAD21 ST3GAL1 TAF2
Column: oncotarget-07-36138.nxml--SUM-190

Paper: PMC5094989
